Paper: PMC11030383
Source: Rummagene, which extracts columns of genes from supplementary tables. Genes are given as human symbols even where the study used another organism, and not in the table's order.

Column: media-2.xlsx-HEK293T-Unnamed_2
Genes (1615): AAAS, AAR2, AARS1, AARS2, AASDHPPT, AASS, ABCB7, ABCD3, ABCE1, ABCF1, ABCF2, ABCF3, ABHD10, ACACA, ACAD9, ACADM, ACADSB, ACAT1, ACAT2, ACLY, ACO1, ACO2, ACOT1, ACOT13, ACOT7, ACOT9, ACOX1, ACP2, ACSL3, ACSL4, ACTA1, ACTB, ACTL6A, ACTN1, ACTN4, ACTR1A, ACTR2, ACTR3, ACTR8, ADH5, ADK, ADPGK, ADPRS, ADRM1, ADSL, ADSS2, AFG3L2, AGK, AGL, AGPS, AGTRAP, AHCY, AHCYL1, AHSA1, AIFM1, AIMP1, AIMP2, AK2, AK4, AK6, AKAP1, AKAP8L, AKR1A1, AKR1B1, AKR7A2, ALB, ALDH18A1, ALDH1A2, ALDH1B1, ALDH1L2, ALDH2, ALDH3A2, ALDH5A1, ALDH6A1, ALDH7A1, ALDH9A1, ALDOA, ALDOC, ALG1, ALG5, ALMS1, ALYREF, AMPD2, ANAPC7, ANKRD52, ANXA2, ANXA5, ANXA6, ANXA7, AP1B1, AP1G1, AP1M1, AP1S1, AP1S2, AP2A1, AP2A2, AP2B1, AP2M1, AP2S1, AP3B1, AP3D1, AP3M1, AP3S1, APEH, APEX1, API5, APMAP, APRT, ARCN1, ARF3, ARF4, ARF5, ARF6, ARHGDIA, ARHGEF1, ARIH1, ARL1, ARL2, ARL3, ARL6IP1, ARL6IP5, ARMC6, ARMC8, ARPC1A, ARPC1B, ARPC2, ARPC3, ARPC4, ASCC2, ASH2L, ASNS, ASPH, ATAD1, ATAD3A, ATAD3B, ATG16L1, ATG3, ATG7, ATIC, ATP1A1, ATP1B1, ATP1B3, ATP2A2, ATP5F1A, ATP5F1B, ATP5F1C, ATP5ME, ATP5MF, ATP5MG, ATP5PB, ATP5PO, ATP6V0A1, ATP6V0D1, ATP6V1A, ATP6V1B2, ATP6V1H, ATXN10, AUP1, B3GNT6, B3GNT7, BAG6, BAIAP2L1, BANF1, BAP1, BCAP31, BCAT1, BCAT2, BCCIP, BLMH, BLVRA, BOLA2, BPHL, BPIFA3, BPNT1, BROX, BSG, BUB3, BYSL, BZW1, BZW2, CA2, CAB39, CACYBP, CAD, CALR, CAND1, CANX, CAP1, CAPN1, CAPN2, CAPZA1, CAPZA2, CAPZB, CARM1, CARS1, CBR1, CCAR2, CCDC47, CCDC51, CCNB1, CCT2, CCT3, CCT4, CCT5, CCT6A, CCT7, CCT8, CD47, CD81, CDC123, CDC16, CDC27, CDC37, CDC42, CDC42BPA, CDC73, CDH2, CDK1, CDK11A, CDK2, CDK4, CDK5, CDK5RAP1, CDK9, CERS2, CFL1, CHD1L, CHD4, CHORDC1, CIAO1, CIP2A, CISD1, CISD2, CKAP4, CKAP5, CKB, CLIC1, CLIC4, CLN5, CLPP, CLPX, CLTC, CLUH, CMTR1, CNBP, CNDP2, CNOT1, CNOT10, CNOT8, CNP, COA3, COA7, COASY, COG3, COL23A1, COLGALT1, COMT, COPA, COPB1, COPB2, COPG1, COPG2, COPS2, COPS3, COPS5, COPS6, COPS8, COPZ1, COQ8A, CORO1C, CORO7, COX15, COX4I1, COX6B1, COX6C, COX7A2, COXFA4, CPNE1, CPNE3, CPOX, CPSF1, CPSF3, CPSF6, CPSF7, CPT2, CPVL, CRLF3, CRTAP, CRYZ, CS, CSE1L, CSK, CSNK1A1, CSNK2A1, CSNK2A2, CSNK2B, CSTF1, CSTF3, CTBP1, CTBP2, CTH, CTNNB1, CTNND1, CTPS1, CTPS2, CTSA, CTSB, CTSC, CTSD, CUL1, CUL2, CUL3, CUL4B, CWF19L1, CXADR, CYB5A, CYB5B, CYB5R1, CYB5R3, CYC1, CYFIP2, CYRIB, DAP3, DARS1, DARS2, DBN1, DCAF1, DCAF7, DCAKD, DCK, DCPH1, DCPS, DCTN1, DCTN4, DCTPP1, DCXR, DDB1, DDOST, DDX1, DDX17, DDX18, DDX19A, DDX20, DDX21, DDX39A, DDX39B, DDX3X, DDX46, DDX5, DDX6, DERL1, DHCR24, DHFR, DHRS7, DHX15, DHX16, DHX30, DHX36, DHX40, DHX9, DIABLO, DIAPH1, DIS3, DLAT, DLD, DLST, DNAAF5, DNAJA1, DNAJA2, DNAJB11, DNAJC10, DNM1L, DNM2, DNMT1, DNPEP, DOCK7, DPH5, DPM1, DPP3, DPP9, DPYSL2, DPYSL5, DRG1, DRG2, DSP, DSTN, DTNB, DTYMK, DUS3L, DYNC1H1, DYNC1I2, DYNC1LI1, DYNLL1, DYNLT1, EARS2, ECH1, ECHDC1, ECHS1, ECI2, ECPAS, EDC4, EEF1A1, EEF1A2, EEF1B2, EEF1D, EEF1E1, EEF1G, EEF2, EFTUD2, EHD1, EHD4, EIF2A, EIF2B1, EIF2B3, EIF2S1, EIF2S3, EIF3A, EIF3B, EIF3C, EIF3D, EIF3E, EIF3F, EIF3H, EIF3I, EIF3K, EIF3L, EIF3M, EIF4A1, EIF4A2, EIF4A3, EIF4E, EIF4E2, EIF4G1, EIF4G2, EIF5AL1, EIF5B, EIF6, ELAC2, ELMOD2, ELOC, ELP1, ELP2, EMC1, EMC3, EMC4, EMC7, EMD, ENO1, EPHX1, EPRS1, ERLEC1, ERLIN2, ERO1A, ERP44, ESD, ESYT1, ETF1, ETFA, ETFB, ETFDH, EWSR1, EXOC1, EXOC2, EXOC5, EXOSC10, EXOSC2, EXOSC4, EXOSC6, EXOSC7, EXOSC9, EZR, FADS2, FAF2, FAH, FAHD1, FAHD2A, FAIM, FAM133A, FAM162A, FAM3C, FANCI, FAR1, FARSA, FARSB, FASN, FAU, FBL, FBXO22, FDPS, FECH, FEN1, FERMT2, FH, FHL1, FIS1, FKBP4, FKBP5, FKBP8, FLII, FLNA, FLNB, FN3KRP, FSCN1, FTO, G3BP1, G3BP2, G6PD, GABARAP, GALK1, GANAB, GAPDH, GAPVD1, GARS1, GART, GATB, GCAT, GCDH, GCLM, GCN1, GDI1, GDI2, GEMIN4, GEMIN5, GET3, GFM1, GFPT1, GFUS, GGH, GLA, GLB1, GLMN, GLO1, GLOD4, GLS, GLUD1, GLUL, GMDS, GMPPB, GMPR2, GMPS, GNA13, GNAI2, GNAS, GNB1, GNB2, GNPDA1, GNPNAT1, GOT1, GOT2, GPI, GPS1, GPT2, GRHPR, GRWD1, GSK3A, GSPT1, GSR, GSTK1, GSTM3, GSTO1, GSTP1, GTF2I, GTF3C4, GTF3C5, GTPBP1, GTPBP10, GTPBP4, GYG1, GYS1, H1-3, H2AC20, H2AZ2, H2BC18, H2BC21, H4C1, HACD3, HACL2, HADH, HADHA, HADHB, HARS1, HAT1, HAX1, HCFC1, HDAC1, HDAC2, HDAC6, HDAC8, HDHD5, HEATR3, HECTD1, HELLS, HEXB, HIBCH, HK1, HK2, HLA-C, HLTF, HMGB1, HMGCS1, HMOX2, HNRNPA2B1, HNRNPCL1, HNRNPD, HNRNPH1, HNRNPK, HNRNPM, HNRNPU, HNRNPUL1, HPF1, HPRT1, HSD17B10, HSD17B12, HSD17B4, HSDL1, HSDL2, HSP90AA1, HSP90AB1, HSP90B1, HSPA1B, HSPA1L, HSPA4, HSPA4L, HSPA5, HSPA8, HSPA9, HSPB1, HSPD1, HSPE1, HSPH1, HUWE1, HYOU1, IARS1, IARS2, IBA57, IDE, IDH1, IDH2, IDH3A, IDH3B, IDH3G, IDI1, IGF2BP1, IGF2R, IKBIP, ILF2, ILF3, ILK, IMMT, IMPA1, IMPDH2, INTS9, IPO4, IPO5, IPO7, IPO8, IPO9, IQGAP1, IRS4, ISOC1, ISOC2, IST1, ISYNA1, ITGB1, IVD, JAGN1, JUP, KARS1, KCTD12, KDM1A, KHDRBS1, KIF11, KIF16B, KIF21A, KIF2A, KIF5B, KPNA1, KPNA2, KPNB1, KRAS, KRT1, KRT10, KRT14, KRT16, KRT2, KRT5, KRT6B, KRT79, KRT8, KRT9, KTN1, KYAT3, L2HGDH, LAMP1, LANCL1, LAP3, LARS1, LARS2, LBR, LDHA, LDHB, LETM1, LIG1, LIPA, LLGL1, LMAN1, LMAN2, LMNB1, LONP1, LRPPRC, LRRC40, LRRC47, LRRC59, LRWD1, LSM14A, LSM4, LSM6, LSS, LTA4H, LUC7L2, LYPLA1, LYPLA2, LYPLAL1, MAD2L1, MAGOH, MAGT1, MANF, MAP2K1, MAP2K2, MAP4K5, MAPK1, MAPK14, MAPK3, MAPRE1, MARK1, MAT2A, MAT2B, MCAT, MCCC1, MCCC2, MCM2, MCM3, MCM4, MCM5, MCM6, MCM7, MCMBP, MCTS1, MDH1, MDH2, MDN1, ME2, MEMO1, METAP1, METTL13, MID1, MIF, MIPEP, MLEC, MMGT1, MOB1B, MOGS, MORC3, MPG, MPI, MPST, MRI1, MRPL11, MRPL13, MRPL16, MRPL18, MRPL19, MRPL2, MRPL20, MRPL21, MRPL24, MRPL28, MRPL3, MRPL34, MRPL37, MRPL38, MRPL39, MRPL4, MRPL41, MRPL43, MRPL45, MRPL47, MRPL51, MRPL55, MRPL57, MRPL9, MRPS11, MRPS14, MRPS16, MRPS17, MRPS18A, MRPS21, MRPS26, MRPS27, MRPS30, MRPS34, MRPS35, MRPS7, MRPS9, MRTO4, MSH2, MSH6, MSN, MSTO1, MT-CO2, MTA1, MTA2, MTAP, MTARC1, MTHFD1, MTHFD1L, MTMR1, MTOR, MTR, MTREX, MTX1, MTX2, MYBBP1A, MYCBP, MYDGF, MYG1, MYH10, MYH9, MYO6, NAA10, NAA15, NAA25, NAA50, NACA, NADK2, NAE1, NAMPT, NANS, NAP1L1, NARS1, NASP, NAXE, NCAPD2, NCAPD3, NCAPG, NCBP1, NCDN, NCLN, NCSTN, NDRG3, NDUFA10, NDUFA12, NDUFA13, NDUFA8, NDUFA9, NDUFAF4, NDUFB10, NDUFB3, NDUFB4, NDUFS1, NDUFS2, NDUFS3, NDUFS5, NDUFV1, NELFB, NHLRC2, NIPSNAP1, NIPSNAP2, NIT1, NIT2, NLE1, NLN, NME1, NME2, NMT1, NNT, NOC2L, NOC4L, NOMO2, NONO, NOP58, NPEPPS, NPM1, NRDC, NSDHL, NSF, NSUN2, NSUN4, NSUN5, NT5C, NT5DC1, NT5DC2, NTPCR, NUCLEOLIN, NUDC, NUDT21, NUDT5, NUF2, NUMA1, NUP107, NUP133, NUP155, NUP188, NUP205, NUP210, NUP37, NUP93, NUP98, NUTF2, OAT, OGA, OGDH, OGFOD1, OGT, OLA1, OPA1, ORC2, OSBP, OSBPL11, OSGEP, OTUB1, OTUD1, OTUD4, OTUD5, OTUD6B, OTUD7B, OXA1L, OXCT1, OXSR1, P4HA1, P4HB, PA2G4, PABPC1, PACSIN2, PAFAH1B1, PAFAH1B3, PAICS, PAK3, PAM16, PAPOLA, PAPSS1, PARP1, PATL1, PC, PCBP1, PCBP2, PCCA, PCMT1, PCNA, PCYOX1, PDCD6, PDCD6IP, PDE12, PDHA1, PDHB, PDIA4, PDIA6, PDS5A, PDXK, PEBP1, PES1, PEX14, PFAS, PFKL, PFKM, PFKP, PFN1, PGAM1, PGD, PGK1, PGM1, PGM2, PGM3, PGP, PGRMC1, PGRMC2, PHB1, PHB2, PHF6, PHGDH, PIP4K2A, PISD, PITPNA, PITPNB, PITRM1, PKM, PKN2, PLAA, PLCG1, PLOD1, PLOD3, PLS3, PM20D2, PMPCA, PMPCB, PNP, PNPT1, POFUT1, POLA1, POLD1, POLD2, POLDIP2, POLR1A, POLR1C, POLR2A, POLR2B, POLR2H, POLR2L, POLR3B, POLR3C, POLR3E, POR, PPA1, PPA2, PPAT, PPIA, PPIB, PPIH, PPIL1, PPM1F, PPME1, PPP1CA, PPP1CB, PPP2CB, PPP2R1A, PPP2R2A, PPP2R5D, PPP3CA, PPP4C, PPP5C, PPP6C, PPT1, PRDX1, PRDX2, PRDX3, PRDX4, PRDX6, PREP, PRIM1, PRIM2, PRKAA1, PRKACA, PRKAG2, PRKAR2A, PRKCI, PRKCSH, PRKDC, PRMT1, PRMT3, PRMT5, PRPF19, PRPF3, PRPF6, PRPF8, PRPS1, PRPS2, PRPSAP1, PRPSAP2, PRRC1, PSAT1, PSMA1, PSMA2, PSMA3, PSMA4, PSMA5, PSMA6, PSMA7, PSMB1, PSMB2, PSMB3, PSMB4, PSMB5, PSMB6, PSMB7, PSMC1, PSMC2, PSMC3, PSMC4, PSMC5, PSMC6, PSMD1, PSMD11, PSMD12, PSMD13, PSMD14, PSMD2, PSMD3, PSMD4, PSMD6, PSMD7, PSMD8, PSME2, PSME3, PSMG1, PSMG2, PSPH, PTBP1, PTCD1, PTCD3, PTGES2, PTGES3, PTPA, PTPN1, PTPN11, PTPRF, PUF60, PUM2, PUS1, PUS7, PYCR1, PYCR2, PYCR3, PYGB, PYGL, QDPR, QNG1, QRICH1, QTRT1, QTRT2, RAB10, RAB11A, RAB14, RAB18, RAB1B, RAB21, RAB2A, RAB35, RAB39A, RAB3GAP1, RAB3GAP2, RAB5A, RAB5C, RAB6A, RAB7A, RAB8A, RACK1, RAD50, RAE1, RAN, RANBP1, RANBP2, RANGAP1, RAP1B, RAP1GDS1, RARS1, RBBP4, RBBP7, RBM14, RBM39, RCC1, RCC2, RDH11, RDH14, RECQL, REEP5, RER1, RFC2, RFC3, RFC4, RFC5, RHEB, RHOA, RIC8A, RIOX2, RNASEH2A, RNASEH2B, RNH1, RNPEP, RO60, ROCK2, RPA1, RPA2, RPA3, RPL10, RPL10A, RPL11, RPL12, RPL13, RPL13A, RPL14, RPL15, RPL17, RPL18, RPL18A, RPL19, RPL21, RPL22, RPL23, RPL23A, RPL24, RPL26, RPL27, RPL27A, RPL28, RPL29, RPL3, RPL30, RPL31, RPL32, RPL34, RPL35, RPL35A, RPL36, RPL36A, RPL37A, RPL38, RPL4, RPL5, RPL6, RPL7, RPL7A, RPL8, RPL9, RPLP0, RPLP1, RPLP2, RPN1, RPN2, RPP30, RPS10, RPS11, RPS12, RPS13, RPS14, RPS15, RPS15A, RPS16, RPS17, RPS18, RPS19, RPS2, RPS20, RPS23, RPS24, RPS25, RPS26, RPS27A, RPS27L, RPS29, RPS3, RPS3A, RPS4X, RPS5, RPS6, RPS6KA1, RPS6KB1, RPS7, RPS8, RPS9, RPSA, RRM1, RRM2, RSU1, RTCB, RTN3, RTN4, RUVBL1, RUVBL2, SAAL1, SACM1L, SAE1, SAMHD1, SAMM50, SAR1A, SARS2, SCAMP1, SCAMP2, SCAMP3, SCCPDH, SCFD1, SCO1, SCPEP1, SCRN3, SCYL1, SDHA, SDHB, SDHC, SDR39U1, SEC11A, SEC13, SEC22B, SEC23A, SEC23IP, SEC31A, SEC61A1, SEC62, SEC63, SEPHS1, SEPTIN2, SEPTIN6, SEPTIN7, SEPTIN9, SERPINB6, SERPINH1, SERPINI2, SETD3, SF3A1, SF3A2, SF3A3, SF3B1, SF3B3, SFN, SFPQ, SFXN1, SHMT1, SHMT2, SHPK, SIGMAR1, SKIC8, SLC16A1, SLC1A5, SLC25A1, SLC25A10, SLC25A11, SLC25A13, SLC25A24, SLC25A3, SLC25A4, SLC25A5, SLC25A6, SLC27A4, SLC35A4, SLC39A14, SLC3A2, SLIRP, SLK, SMAD4, SMARCA4, SMARCA5, SMC1A, SMC2, SMC3, SMC4, SMC5, SMCHD1, SMU1, SND1, SNRNP200, SNRNP40, SNRNP70, SNRPA1, SNRPB, SNRPD1, SNRPD2, SNRPD3, SNRPE, SNRPF, SNX1, SNX2, SNX27, SNX5, SNX6, SNX9, SORD, SPAG9, SPC25, SPCS1, SPCS2, SPR, SPTBN1, SPTBN4, SPTLC1, SPTLC2, SRM, SRP14, SRP54, SRP68, SRP72, SRPK3, SRPRA, SRPRB, SRRT, SRSF3, SRSF5, SRSF6, SSB, SSBP1, SSR1, SSR3, SSR4, SSRP1, STAT1, STAT3, STEAP3, STOML2, STRAP, STRN3, STT3A, STX12, STX4, STXBP3, SUCLA2, SUCLG2, SUMF2, SUPT16H, SYNCRIP, SYNJ2BP, TALDO1, TAMM41, TARDBP, TARS1, TARS2, TATDN1, TBC1D13, TBC1D31, TBC1D4, TBCD, TBCE, TBL1X, TBL2, TCAF1, TCP1, TECR, TFG, TFRC, THEM6, THOC2, THOC3, THOC5, THOP1, THUMPD1, THUMPD3, TIMM10B, TIMM44, TIMM50, TIPRL, TK1, TKT, TLE3, TM9SF2, TM9SF3, TMED10, TMED2, TMED4, TMED5, TMED7, TMED9, TMEM109, TMEM205, TMEM33, TMEM43, TMEM70, TMPO, TMX1, TMX2, TNPO1, TOMM22, TOMM40, TOMM70, TOP1, TOR1AIP1, TP53, TPI1, TPP1, TPP2, TPT1, TRAP1, TRAPPC5, TRIM25, TRIM28, TRIM33, TRIP13, TRMT10C, TRMT11, TRMT112, TRMT1L, TRMT61A, TRNT1, TSFM, TSLIG3A, TSLIG3B, TSN, TSNAX, TSR1, TST, TTC5, TTLL12, TUBA1A, TUBA1B, TUBA1C, TUBB, TUBB2A, TUBB2B, TUBB4A, TUBB4B, TUBB6, TUBG1, TUFM, TXN, TXNRD1, TYMS, U2AF1, U2SURP, UAP1, UBA1, UBA2, UBA3, UBA5, UBA6, UBE2D3, UBE2I, UBE2K, UBE2N, UBE2O, UBE2V1, UBE2V2, UBE3C, UBL4A, UCHL1, UCHL3, UCHL5, UCK2, UFC1, UFL1, UGDH, UGGT1, UGP2, UMPS, UNC45A, UNG, UPF1, UPF2, UQCC1, UQCR11, UQCRC1, UQCRC2, UQCRFS1, UQCRQ, UROD, USO1, USP1, USP10, USP11, USP14, USP15, USP16, USP19, USP20, USP22, USP24, USP25, USP28, USP32, USP33, USP36, USP37, USP38, USP39, USP4, USP46, USP47, USP48, USP5, USP7, USP8, USP9X, USP9Y, VAMP3, VAMP7, VARS1, VAT1, VCP, VCPIP1, VDAC1, VDAC2, VDAC3, VIM, VKORC1, VKORC1L1, VPS26A, VPS29, VPS35, VPS4A, VPS53, VRK1, VTA1, WARS1, WDR1, WDR12, WDR18, WDR4, WDR45B, WDR48, WDR5, WDR6, WDR77, WDR82, WIPI2, WRNIP1, XPNPEP1, XPNPEP3, XPO1, XPO5, XPO7, XPOT, XRCC5, XRCC6, XRN2, YARS1, YARS2, YBX1, YKT6, YME1L1, YOD1, YWHAB, YWHAE, YWHAG, YWHAH, YWHAQ, YWHAZ, ZC3HAV1, ZC3HAV1L, ZC3HC1, ZNF622, ZW10

Column: media-2.xlsx-USP18_OE-Unnamed_2
Genes (1674): AARS1, AASDHPPT, AASS, ABCB7, ABCC1, ABCD3, ABCE1, ABCF1, ABCF2, ABCF3, ABHD14B, ACACA, ACACB, ACAD11, ACAT1, ACIN1, ACLY, ACOT13, ACOT7, ACOT8, ACOT9, ACSL3, ACTB, ACTC1, ACTR1B, ACTR2, ACTR3, ACTR6, ACYP1, ADAR, ADD1, ADD3, ADGRL2, ADISSP, ADRM1, ADSS2, AFDN, AFG2A, AGAP3, AGK, AGTPBP1, AGTRAP, AHCYL1, AHSA1, AIDA, AIFM1, AIG1, AIMP2, AKAP13, AKR1A1, AKR1B1, AKTIP, ALB, ALDH18A1, ALDH1B1, ALDH1L2, ALDH2, ALDH9A1, ALG10, ALG5, ALYREF, AMMECR1, ANAPC1, ANKFY1, ANKHD1, ANKRD28, ANKRD52, ANKS1A, ANLN, ANP32A, ANP32B, ANP32E, ANXA6, AP1B1, AP1G1, AP1M1, AP1S1, AP1S2, AP2A1, AP2M1, AP2S1, AP3B1, AP3D1, AP3M1, AP4S1, APAF1, APOBEC3B, APPL1, APRT, AQR, ARAF, ARCN1, ARF1, ARF4, ARF5, ARF6, ARFGAP2, ARGLU1, ARID1A, ARL1, ARL3, ARL5A, ARL6, ARL6IP5, ARPC1A, ARPC2, ARPC4, ARRB2, ASB6, ASCC3, ASMTL, ASNS, ASS1, ATAD3C, ATG4B, ATG7, ATIC, ATP13A1, ATP1A1, ATP1B3, ATP2A2, ATP2B1, ATP5F1A, ATP5F1B, ATP5F1C, ATP6V0A1, ATP6V1A, ATP6V1B2, ATPAF1, ATPAF2, ATXN10, ATXN2, ATXN7, ATXN7L3, B3GNT6, BABAM2, BAP1, BCAS2, BCCIP, BCKDHA, BCLAF1, BIRC6, BLVRA, BOLA2B, BPNT2, BRCA1, BRCC3, BRIX1, BTRC, BUB1B, BUB3, C1QBP, CA2, CACYBP, CAD, CALR, CALU, CAMK2D, CAMK2G, CAND1, CANX, CAPN1, CAPZA1, CAPZA2, CAPZB, CARM1, CARS1, CBR1, CBS, CC2D1A, CC2D1B, CCAR2, CCNL2, CCT2, CCT3, CCT4, CCT5, CCT6A, CCT7, CCT8, CDC123, CDC16, CDC40, CDC42, CDC45, CDC5L, CDC73, CDIPT, CDK1, CDK4, CDK5, CDS2, CELF1, CENPM, CERS2, CFAP20, CFL1, CFL2, CHAF1B, CHAMP1, CHD3, CHD4, CHEK2, CHERP, CHLSN, CHM, CHORDC1, CHTOP, CIAO1, CIAPIN1, CIRBP, CKAP5, CLGN, CLIC4, CLINT1, CLK2, CLTC, CLUH, CMAS, CMPK1, CMTR1, CNBP, CNDP2, CNIH4, CNOT1, CNOT7, CNP, COASY, COLGALT1, COMMD4, COPA, COPB1, COPB2, COPE, COPG1, COPG2, COPS2, COPS5, COPZ1, CORO7, COTL1, COX15, COXFA4, CPNE1, CPNE3, CPSF1, CPSF6, CPSF7, CPVL, CRNKL1, CRTC2, CRYZ, CSDE1, CSE1L, CSK, CSNK1A1, CSNK1D, CSNK2A1, CSNK2A2, CSNK2B, CSRP2, CSTF3, CTBP2, CTNND1, CTPS1, CTSB, CTTN, CUL1, CUL3, CUL4B, CUL5, CWF19L1, CYB5R3, CYB5R4, CYCS, CYFIP1, CYLD, DARS1, DARS2, DBR1, DBT, DCAF1, DCAF7, DCAF8, DCLK1, DCP1A, DCPH1, DCTN1, DDB1, DDOST, DDX1, DDX17, DDX18, DDX19B, DDX20, DDX21, DDX23, DDX27, DDX39A, DDX39B, DDX3X, DDX46, DDX5, DDX50, DDX54, DDX6, DHCR7, DHFR, DHRS7B, DHX15, DHX29, DHX30, DHX36, DHX37, DHX38, DHX40, DHX8, DHX9, DIAPH1, DIAPH3, DICER1, DIMT1, DIS3, DIS3L, DKC1, DLAT, DLD, DNAJA1, DNAJA2, DNAJA3, DNAJB11, DNAJB6, DNAJC10, DNAJC11, DNAJC13, DNM1, DNM2, DNMT1, DOCK11, DOCK7, DOLPP1, DPAGT1, DPCD, DPH5, DPM1, DPP3, DRG1, DRG2, DSP, DSTN, DYM, DYNC1H1, DYNC2H1, DYNLL1, DYNLL2, DYNLRB2, DYNLT1, EAPP, EBNA1BP2, ECPAS, EDC4, EEA1, EED, EEF1A1, EEF1A2, EEF1AKMT4, EEF1B2, EEF1D, EEF1G, EEF2, EEFSEC, EFL1, EFTUD2, EHMT1, EHMT2, EI24, EIF2AK2, EIF2AK4, EIF2B3, EIF2B4, EIF2B5, EIF2S1, EIF2S2, EIF2S3, EIF3A, EIF3B, EIF3CL, EIF3D, EIF3E, EIF3F, EIF3G, EIF3I, EIF3L, EIF3M, EIF4A1, EIF4A2, EIF4A3, EIF4E, EIF4G1, EIF4G2, EIF5A, EIF5B, ELAVL1, ELMOD2, ELOB, ELOC, ELP1, ELP3, EMC1, EMC8, EMD, EMG1, EML4, ENOPH1, EPB41, EPB41L2, EPB41L3, EPRS1, ERCC1, ERCC3, ERCC4, ERCC6L, ERLIN2, ESF1, ESYT1, ESYT2, ETF1, ETFA, EXO1, EXOC1, EXOSC10, EXOSC8, EXOSC9, EZH2, EZR, FADS2, FAIM, FAM91A1, FANCD2, FANCI, FARP2, FARSA, FARSB, FASN, FASTKD2, FASTKD4, FAU, FBL, FBXO22, FBXO7, FEN1, FERMT2, FH, FHL1, FIS1, FKBP2, FLAD1, FLII, FLNA, FLOT1, FOXK1, FOXK2, FPGT, FRA10AC1, FSCN1, FTO, FTSJ3, FUBP3, FUS, FXR1, FYN, G3BP1, G3BP2, G6PD, GALNT2, GANAB, GAPDH, GAPVD1, GARS1, GART, GCAT, GCLC, GCLM, GCN1, GDI2, GDPGP1, GEMIN4, GEMIN5, GET4, GFM1, GFM2, GFPT1, GGA1, GID4, GIGYF2, GLS, GLUD1, GMPPA, GMPPB, GMPS, GNAI3, GNB1, GNB2, GNE, GNL1, GNL2, GNL3, GOPC, GORASP2, GPHRB, GPR180, GSK3A, GSK3B, GSPT1, GSPT2, GSTCD, GSTM3, GSTP1, GTF2H2, GTF2H3, GTF2I, GTF3C1, GTF3C2, GTF3C3, GTF3C4, GTPBP1, GTPBP4, GYS1, H1-10, H1-3, H2AC20, H2AZ2, H2BC18, H2BC21, H3-3B, H3C13, H4C16, HACD2, HACD3, HACL2, HADH, HADHA, HADHB, HARS1, HAT1, HAUS6, HAX1, HBS1L, HCFC1, HDAC1, HDAC2, HDAC6, HDLBP, HEATR1, HELLS, HERC2, HK1, HMBS, HNRNPA0, HNRNPA1, HNRNPA2B1, HNRNPA3, HNRNPAB, HNRNPC, HNRNPD, HNRNPDL, HNRNPF, HNRNPH1, HNRNPH2, HNRNPH3, HNRNPK, HNRNPL, HNRNPLL, HNRNPM, HNRNPR, HNRNPU, HNRNPUL1, HNRNPUL2, HPF1, HPRT1, HSD17B10, HSD17B11, HSD17B4, HSDL2, HSP90AA1, HSP90AB1, HSP90B1, HSPA14, HSPA1B, HSPA4, HSPA4L, HSPA5, HSPA6, HSPA8, HSPA9, HSPD1, HSPH1, HTRA2, HTT, HUWE1, HYOU1, IARS1, IARS2, IBA57, ICMT, IDH2, IDI1, IGF2BP1, IGF2BP2, IGF2BP3, ILF2, ILF3, ILKAP, IMMT, IMPDH2, INO80, INPPL1, INTS11, INTS13, INTS14, INTS2, INTS4, INTS8, INTS9, IPO5, IPO7, IPO8, IPO9, IQGAP1, IQGAP2, IQGAP3, IRAK1, IRF3, IRS4, ITCH, ITFG2, JAGN1, KARS1, KCMF1, KDELR1, KDELR2, KDM1A, KDM3B, KDM6A, KHDRBS1, KHSRP, KIF11, KIF13B, KIF1A, KIF23, KIF2A, KIF2C, KIF4B, KIF5B, KIFAP3, KIFBP, KNTC1, KPNA3, KPNA6, KPNB1, KRT1, KRT10, KRT14, KRT16, KRT17, KRT2, KRT5, KRT6A, KRT78, KRT8, KRT9, KTN1, L2HGDH, LAGE3, LAMTOR3, LARP1, LARP7, LARS1, LARS2, LAS1L, LBR, LCLAT1, LDHA, LDHB, LGMN, LIG1, LIG3, LIMA1, LIMS1, LMAN1, LMAN2, LMNA, LMNB1, LMNB2, LONP1, LRBA, LRPPRC, LRRC40, LRRK2, LSM12, LSM7, LTA4H, LTV1, LUC7L2, LUC7L3, LYAR, LYPLA1, MAD2L1, MAF1, MAGOH, MAGT1, MAIP1, MALSU1, MAP1B, MAP1S, MAP2K1, MAP2K7, MAP4, MAP4K4, MAPRE1, MAPRE2, MARK1, MARS1, MASTL, MAT2A, MATR3, MBOAT7, MCCC1, MCCC2, MCM2, MCM3, MCM4, MCM5, MCM6, MCM7, MCMBP, MCTS1, MDN1, MED14, MED16, MED23, MEMO1, MEPCE, METTL2B, METTL5, MINDY4, MKI67, MKRN2, MLF2, MMS19, MORC2, MORC3, MOV10, MPG, MPP2, MRE11, MRI1, MRPL13, MRPL16, MRPL17, MRPL18, MRPL19, MRPL28, MRPL3, MRPL37, MRPL39, MRPL4, MRPL55, MRPL57, MRPL9, MRPS10, MRPS11, MRPS12, MRPS17, MRPS2, MRPS24, MRPS35, MRPS5, MRPS9, MSH2, MSH3, MSH6, MSI1, MSN, MT-ATP6, MT-CO1, MT-CO2, MT-ND2, MT-ND4, MTA1, MTA2, MTA3, MTDH, MTHFD1, MTHFD1L, MTPAP, MTR, MTREX, MYBBP1A, MYCBP2, MYH10, MYH9, MYO1B, MYO1C, MYO1E, MYO6, MYO9A, NAA10, NAA15, NAA40, NAA50, NABP2, NACA, NAE1, NAMPT, NAP1L1, NAP1L4, NASP, NAT10, NBAS, NCAPD2, NCAPD3, NCAPG, NCAPG2, NCAPH, NCBP1, NCBP2, NCKAP1, NCKIPSD, NCLN, NDC1, NDUFAF3, NDUFS7, NECAP1, NEFL, NEFM, NEK4, NEK9, NEMF, NF1, NF2, NGLY1, NHLRC2, NIFK, NKIRAS2, NKRF, NMD3, NNT, NOB1, NOL11, NOL9, NOLC1, NOMO2, NONO, NOP56, NOP58, NPEPPS, NPLOC4, NPM1, NPM3, NRDC, NSDHL, NSF, NSMCE4A, NSUN2, NSUN5, NT5C2, NT5DC2, NT5DC3, NUB1, NUBP2, NUCLEOLIN, NUDC, NUDCD2, NUDCD3, NUDT16L1, NUDT3, NUP107, NUP133, NUP153, NUP155, NUP160, NUP188, NUP205, NUP210, NUP93, NXF1, NXN, OCRL, ODR4, OGA, OGDH, OLA1, ORC4, OSBPL11, OSBPL8, OSBPL9, OSGEP, OSTC, OTUB1, OTUB2, OTUD3, OTUD4, OTUD5, OTUD6B, OTUD7B, OXNAD1, OXSR1, P3H1, P4HB, PA2G4, PABPC1, PABPC4, PABPN1, PAFAH1B1, PAFAH1B2, PAICS, PAK1IP1, PAK4, PALD1, PALS2, PAN2, PANK4, PAPOLA, PAPSS1, PARN, PARP1, PARP2, PARVB, PC, PCBP1, PCBP2, PCCA, PCCB, PCID2, PCK2, PCMT1, PCNA, PCNP, PDCD11, PDCD6IP, PDE12, PDHA1, PDHB, PDIA4, PDLIM5, PDLIM7, PDS5B, PELO, PFAS, PFKL, PFKM, PFKP, PFN1, PFN2, PGAM5, PGD, PGM2L1, PHB1, PHB2, PHF6, PHGDH, PIAS1, PIGK, PIGT, PIGU, PIK3C2A, PIK3R4, PIP4K2A, PIP4K2C, PITPNB, PKM, PKN2, PLA2G4A, PLCG1, PLEC, PLEKHA1, PLOD1, PLOD3, PMPCA, PNISR, PNKP, PNN, PNPT1, POLA1, POLA2, POLD1, POLD3, POLDIP2, POLE, POLE2, POLR1A, POLR1C, POLR2A, POLR2B, POLR2C, POLR2E, POLR2H, POLR2I, POLR2L, POLR3A, POLR3B, POLR3H, POP1, POP4, POP7, POR, PPAN, PPAT, PPIA, PPIB, PPIG, PPM1F, PPME1, PPP1CA, PPP1CB, PPP1R8, PPP2R1A, PPP2R2A, PPP6C, PPP6R3, PPWD1, PRDX1, PRDX2, PRDX3, PRDX6, PRIM1, PRKAA1, PRKAB1, PRKACA, PRKAR2A, PRKCB, PRKCD, PRKCI, PRKDC, PRKRA, PRMT1, PRMT3, PRMT5, PRP4K, PRPF19, PRPF3, PRPF38A, PRPF38B, PRPF4, PRPF40A, PRPF6, PRPF8, PRPS1, PRPS2, PRPSAP2, PSAT1, PSMA2, PSMA4, PSMA5, PSMA6, PSMC1, PSMC2, PSMC3, PSMC4, PSMC5, PSMC6, PSMD1, PSMD10, PSMD12, PSMD14, PSMD2, PSMD3, PSMD4, PSMD6, PSMD8, PSME3, PSMF1, PSMG1, PSMG2, PSMG3, PSPC1, PTBP1, PTBP2, PTGES3, PTP4A1, PTPN11, PTPN23, PUF60, PUM1, PUS1, PWP2, PYCR1, PYCR2, PYCR3, PYGB, PYGL, QARS1, QNG1, QRICH1, QTRT2, RAB10, RAB21, RAB28, RAB2A, RAB35, RAB3GAP1, RAB4A, RAB5C, RAB6A, RAB6B, RAB6D, RAB7A, RAB8A, RABGGTA, RAC3, RACK1, RAD21, RAD50, RAD51, RAD51C, RADX, RALGAPB, RALY, RALYL, RAN, RANBP2, RANBP3, RANBP9, RANGAP1, RAP1B, RAP2B, RAP2C, RAPH1, RARS1, RASA1, RASA2, RB1, RBBP4, RBBP7, RBBP9, RBM12, RBM14, RBM15, RBM22, RBM25, RBM26, RBM28, RBM34, RBM39, RBM4, RBM8A, RBMX, RBMXL1, RCC1, RCC1L, RCC2, RCN1, RCN2, RDH14, RDX, RECQL, RFC2, RFC4, RFT1, RHBDD2, RHEB, RHOA, RIPK1, RNF2, RNH1, RNPEP, RNPS1, RO60, ROCK1, RPA1, RPA2, RPA3, RPAP2, RPF2, RPL10, RPL10A, RPL11, RPL12, RPL13, RPL13A, RPL14, RPL15, RPL17, RPL18, RPL18A, RPL19, RPL21, RPL22, RPL22L1, RPL23, RPL23A, RPL24, RPL26, RPL27, RPL27A, RPL28, RPL29, RPL3, RPL30, RPL31, RPL32, RPL34, RPL35, RPL35A, RPL36, RPL36AL, RPL37A, RPL38, RPL4, RPL5, RPL6, RPL7, RPL7A, RPL7L1, RPL8, RPLP0, RPLP1, RPLP2, RPN1, RPN2, RPP30, RPP38, RPS10, RPS11, RPS12, RPS13, RPS14, RPS15, RPS15A, RPS16, RPS17, RPS18, RPS19, RPS2, RPS20, RPS23, RPS24, RPS25, RPS26, RPS27A, RPS27L, RPS28, RPS3, RPS3A, RPS4X, RPS5, RPS6, RPS6KA1, RPS7, RPS8, RPS9, RPTOR, RRAGC, RRAS2, RRBP1, RRM1, RRS1, RSL1D1, RSRC1, RSRC2, RTCA, RTCB, RUVBL1, RUVBL2, SACM1L, SAE1, SAFB, SAFB2, SAMHD1, SAMM50, SAP18, SAR1A, SARS1, SARS2, SART1, SART3, SBDS, SCAF8, SCAMP4, SCCPDH, SCD, SDF4, SDHA, SEC11A, SEC16A, SEC23A, SEC23B, SEC23IP, SEC24A, SEC24B, SEC24C, SEC24D, SEC31A, SEC61A1, SEC63, SEH1L, SELENOF, SELENOI, SEPTIN9, SERPINB1, SERPINB6, SERPINH1, SET, SF1, SF3A1, SF3A2, SF3A3, SF3B1, SF3B2, SF3B3, SFPQ, SGF29, SH3PXD2B, SHPK, SIN3A, SKIC2, SKIC8, SLC16A1, SLC1A5, SLC25A10, SLC25A11, SLC25A12, SLC25A17, SLC25A3, SLC25A5, SLC25A6, SLC27A1, SLC27A2, SLC35B1, SLC38A2, SLC3A2, SLC7A1, SLC7A6, SLK, SLTM, SMAD1, SMAP1, SMAP2, SMARCA2, SMARCA4, SMARCA5, SMARCAD1, SMARCB1, SMARCD1, SMARCD2, SMC1A, SMC2, SMC3, SMC4, SMC5, SMC6, SMCHD1, SND1, SNRNP200, SNRNP40, SNRNP70, SNRPB, SNRPD1, SNRPD2, SNRPD3, SNRPE, SNRPG, SNTA1, SNW1, SNX17, SNX2, SNX27, SOAT1, SON, SORD, SPCS2, SPEN, SPTLC1, SRBD1, SRC, SRCAP, SREK1, SRM, SRP14, SRP19, SRP68, SRP72, SRP9, SRPK1, SRPRA, SRPRB, SRRM1, SRRM2, SRRT, SRSF1, SRSF10, SRSF11, SRSF2, SRSF3, SRSF5, SRSF6, SRSF7, SRSF9, SSB, SSBP1, SSR3, SSR4, SSRP1, STAT1, STAT3, STAT5B, STAU1, STAU2, STBD1, STEEP1, STK38, STRAP, STT3A, STT3B, STXBP1, STXBP3, SUCLA2, SUCLG1, SUGP2, SUGT1, SUPT16H, SUPT5H, SUPV3L1, SURF4, SYNCRIP, TAF2, TAF5, TAF5L, TALDO1, TAMM41, TAOK3, TARDBP, TARS2, TBC1D15, TBC1D4, TBC1D9B, TBCE, TBK1, TBL2, TBPL1, TCOF1, TCP1, TECR, TES, TEX10, TFG, TFRC, THAP11, THAP12, THOC2, THOC5, THRAP3, THUMPD3, TIMM44, TIPRL, TJP1, TLK1, TLN1, TM9SF1, TM9SF2, TM9SF3, TM9SF4, TMED10, TMED2, TMED5, TMED7, TMED9, TMEM11, TMEM161A, TMEM167A, TMEM263, TMEM33, TMEM38B, TMEM41B, TMEM70, TMPO, TNPO1, TOE1, TOMM40, TOP1MT, TOP2A, TOP2B, TOP3B, TP53, TP53RK, TPRKB, TPT1, TRA2A, TRA2B, TRAM1, TRAP1, TRAPPC11, TRAPPC4, TRAPPC8, TRIM25, TRIM27, TRIM28, TRIP13, TRIP6, TRMT10C, TRMT1L, TRMT5, TRMT6, TRMT61A, TSFM, TSPO, TSR1, TTC5, TTF2, TTLL12, TTN, TUBA1B, TUBA1C, TUBB, TUBB2A, TUBB2B, TUBB4B, TUBB6, TUBB8, TUBG1, TUFM, TWF1, TWF2, TXNDC17, TXNDC5, TXNL1, TYMS, U2AF1, U2AF2, UAP1, UBA1, UBA2, UBA3, UBA5, UBAP2L, UBE2D3, UBE2E1, UBE2M, UBE2N, UBE2O, UBE2Q1, UBE2V1, UBE3A, UBE3C, UBLCP1, UBR1, UBR4, UBR5, UCHL1, UCHL3, UCHL5, UCK2, UGGT1, UGP2, UHRF1, UPF1, UQCRC1, UQCRC2, USP1, USP10, USP11, USP14, USP15, USP16, USP18, USP19, USP2, USP20, USP21, USP22, USP24, USP25, USP27X, USP28, USP3, USP30, USP32, USP33, USP34, USP35, USP36, USP37, USP38, USP39, USP4, USP40, USP42, USP45, USP46, USP47, USP48, USP5, USP6NL, USP7, USP8, USP9X, USP9Y, UTP15, VARS1, VASP, VCP, VCPIP1, VDAC1, VDAC2, VDAC3, VIM, VIRMA, VKORC1, VKORC1L1, VPS13A, VPS13C, VPS13D, VPS26A, VPS26C, VPS29, VPS33A, VPS36, VPS39, VPS52, WAPL, WDHD1, WDR1, WDR11, WDR19, WDR3, WDR36, WDR48, WDR6, WDR75, WDR82, WRNIP1, XPO1, XPOT, XRCC5, XRCC6, XRN1, XRN2, XYLB, YARS1, YBX1, YBX3, YES1, YKT6, YOD1, YTHDC1, YTHDF2, YWHAB, YWHAE, YWHAG, YWHAH, YWHAZ, YY1, ZC3H11A, ZC3H13, ZC3H14, ZC3H15, ZC3H7A, ZC3H7B, ZC3HAV1, ZC3HAV1L, ZC3HC1, ZFR, ZKSCAN4, ZNF207, ZNF24, ZNF281, ZNF326, ZNF622, ZNF638, ZNF768, ZRANB2, ZWILCH, ZYX
